Paper: PMC9445988 (part 6 of 6)
Source: Rummagene, which extracts columns of genes from supplementary tables. Genes are given as human symbols even where the study used another organism, and not in the table's order.

Column: Table_6.XLSX-MDD_RRA-Table_S6a_Robust_DEGs_obtained_using_RRA_in_MDD_tissues
Caption: and the number of genes ranged from 148 to 469 in each tissue type (**Supplementary Table 6**)  Click here for additional data file
Genes (967): AADACL3, ABCA8, ABCA9, ABCB6, ABCB9, ABCC9, ABCD2, ABHD16B, ABI3BP, ABRAXAS1, ACKR1, ACP6, ACSF3, ACTA2, ADAM11, ADAM17, ADAMTS1, ADAMTS18, ADAMTS3, ADARB2, ADCY7, ADGRB2, ADGRD2, ADGRG3, ADGRG6, ADGRV1, ADORA2B, AEBP1, AFAP1, AFF1, AGA, AGAP1, AGO2, AIF1, AKAP3, AKIRIN2, AKR1C1, AKR1C2, AKR1C3, ALDH1A1, ALDOA, AMFR, AMPH, ANGPT2, ANK1, ANKRD20A1, ANKRD36, ANKRD44, ANKRD55, ANOS1, APLNR, APOBEC3A, APOC1, AQP4, ARC, ARG1, ARHGEF10, ARK2C, ARL16, ARL4C, ARL8A, ARPC1B, ARRDC3, ART3, ASCL2, ASF1A, ASGR1, ASGR2, ASPA, ATF6B, ATOH7, ATP10D, ATP1A2, ATP1B2, ATP2B2, ATP8B1, ATXN2, ATXN2L, AZGP1, B3GALT1, B3GALT6, BAG2, BAP1, BBLN, BCAS1, BCR, BECN1, BEGAIN, BEX1, BLOC1S6, BMAL2, BMPR1A, BNIP3L, BOK, BPHL, BPI, BTG2, C11orf87, C1QA, C1QC, C1orf54, C2, C21orf91, C3, C3AR1, C4B_2, C5orf34, CA8, CACNG8, CALB1, CALB2, CALCB, CALCRL, CALD1, CALHM6, CAMK2D, CAPG, CAPN15, CAPN3, CAPS, CARMIL1, CARMIL2, CARNS1, CASP12, CBR1, CC2D1B, CC2D2B, CCDC125, CCDC47, CCDC77, CCDC88C, CCL20, CCN1, CCNG2, CCR7, CCZ1B, CD109, CD160, CD163, CD177, CD24, CD36, CD38, CD55, CD68, CD69, CD74, CD84, CD93, CDH8, CDHR1, CDK13, CDK5RAP2, CDKN1A, CDKN1C, CEACAM6, CEACAM8, CELSR2, CEP152, CEP44, CERS3, CFAP126, CFAP53, CFAP65, CFAP74, CFB, CFD, CH25H, CHAC2, CHGA, CHGB, CHI3L2, CHST12, CHURC1, CIART, CIMAP3, CKB, CKS2, CLDN5, CLDN6, CLDND1, CLEC12B, CLEC1A, CLEC2A, CLEC5A, CLIC6, CLSTN2, CLSTN3, CLUL1, CLVS2, CNDP1, CNOT6, COA6, COL4A3, COL4A4, COPG1, COPG2, CORT, COX7A1, CP, CPEB1, CPEB4, CPNE4, CPNE6, CPNE9, CRB1, CREB5, CRH, CRHBP, CRISP3, CRLF1, CRTAP, CRYGS, CSMD3, CSTA, CTBS, CTSG, CUX2, CX3CR1, CXCL13, CXCL16, CXCL3, CXCL5, CYB5R2, CYBA, CYBB, DAAM2, DAB2, DACT1, DCAF16, DCLK2, DCT, DDX42, DEFA1, DEFA4, DEPDC5, DEPP1, DGKG, DIAPH1, DIAPH3, DICER1, DIS3L2, DLGAP5, DLX1, DMTN, DOCK10, DOCK5, DOK5, DPP10, DPYSL3, DRD1, DSC1, DSCC1, DSG2, DTWD1, DUSP1, DUSP4, DUSP6, DYNC2I1, DYNLRB2, DYNLT1, DYNLT3, ECM1, EDARADD, EDEM3, EDN1, EDNRA, EFEMP1, EFHD2, EGF, EGR1, EGR4, EID1, EID2B, ELAVL2, ELF1, ELL2, ELMOD1, ELOVL1, EMCN, ENOX1, ENPP4, ENTREP2, EPB41L4A, EPOR, ERAP1, ERAP2, ETNPPL, ETS2, ETV5, ETV7, EVI2A, EVI2B, EXO5, EXTL2, F3, FA2H, FABP3, FABP4, FAM107B, FAM133A, FAM241A, FAM3B, FANCL, FBXL7, FBXO9, FCER1A, FCER1G, FCGR2C, FCN2, FGF13, FGFR3, FHIT, FKBP11, FKBP6, FMC1, FNDC1, FOLH1, FOLR3, FOS, FOSL2, FOXF2, FOXP2, FPGT, FPGT-TNNI3K, FRA10AC1, FRMD4B, FSTL1, FTCD, FUOM, FYB2, FZD7, FZD9, GABRG3, GADD45A, GALNT15, GAR1, GAS7, GASK1B, GATD1, GATM, GCLM, GCNA, GCSAML, GDPD5, GEN1, GFPT2, GIMAP1-GIMAP5, GINS1, GJA1, GLCCI1, GLDN, GMEB2, GNRH1, GOLGA8B, GPNMB, GPR137B, GPR146, GPR162, GPR22, GPR26, GPR37, GPR6, GPR88, GPRASP1, GPX8, GRAMD2A, GRB10, GRPEL1, GSPT1, GSTM5, GTF2H2, GXYLT2, GZMA, GZMK, H4C11, H4C6, HADH, HBG1, HBS1L, HEATR4, HELLS, HES1, HFM1, HHATL, HHIP, HINT3, HK2, HLA-DMA, HLA-DMB, HLA-DQA1, HLA-DQB1, HLA-DRA, HLA-DRB1, HLA-DRB3, HLA-DRB4, HLTF, HMBOX1, HMGB2, HMGCS1, HOMER3, HOXD13, HP, HPCAL1, HPDL, HRAS, HRH1, HRH3, HS3ST2, HSD11B1, HSD17B3, HSD17B6, HSPA1A, HSPB3, HSPG2, HTR1E, HTR2A, HYPK, ID1, ID4, IER3, IER5L, IFI27, IFI6, IFITM1, IGF1, IGFALS, IGFBP2, IL17RD, IL1B, IL1R1, IL33, IL33R, IL36B, ING1, INHBA, INSM1, IP6K3, IPO8, IRAK1BP1, ITCH, ITGA2B, ITGAM, ITGB3BP, ITIH5, ITPKA, JHY, JPH1, JUN, KCNE4, KCNH5, KCNH7, KCNH8, KCNK4, KCNK9, KCNN3, KCTD17, KHK, KICS2, KIF25, KIR2DL3, KISS1R, KLF10, KLF4, KLK6, KLRG1, KRT23, KRT39, KRTAP21-1, L3MBTL1, LAIR2, LAMA4, LAYN, LBH, LCN2, LDB3, LDHC, LDLR, LEP, LGALS3BP, LILRA5, LINGO2, LIX1, LMNTD1, LOC102724428, LOC389831, LOXL1, LRP2BP, LRRC3B, LRRCC1, LSG1, LSM11, LTB4R2, LTBP4, LTF, LY86, LYZ, MAD2L1, MAFB, MAGEA11, MAGT1, MAL, MAP3K15, MAP3K7CL, MARK3, MARVELD1, MAU2, MBD4, MBOAT1, MBP, MCOLN3, MCTP1, MECOM, MED24, MEIS1, MEIS3, MEPE, MET, METTL15, MGP, MGST1, MICALL2, MIDN, MIF, MIGA1, MIX23, MLXIP, MMP8, MMRN1, MOB1B, MOBP, MOG, MPEG1, MRAP2, MRO, MS4A7, MSRB2, MT-ND6, MTMR7, MTUS1, MUC8, MYO16, MYO1D, MYOM2, MYRF, NCAPG2, NCF1, NCR3LG1, NDUFAF7, NDUFS7, NECAB1, NEGR1, NEK3, NELL1, NEUROD1, NEUROD6, NGEF, NINJ2, NKAIN3, NKX2-2, NLN, NLRC4, NLRP2, NMB, NME6, NPIPA5, NPTX2, NPY, NR1D2, NR2F1, NR4A1, NR4A2, NR4A3, NRG1, NT5E, NTAN1, NTN4, NTNG1, NTS, NUAK1, NUCKS1, NUDT2, NUDT4, NUP160, NUP58, NUTF2, OAZ2, OLFM4, OLFML1, OLFML3, OLR1, OMG, OPRK1, OSBPL1A, OSBPL3, OSCAR, OSGIN2, OSMR, OTOP1, OTOP2, OTULINL, OVOL2, OXTR, P2RX7, P2RY12, PAIP2B, PAQR8, PARD6A, PBX2, PCDH8, PCDH9, PCDHB2, PCED1A, PCP4, PCSK1, PDE1B, PDE2A, PDE6B, PDX1, PDYN, PENK, PER2, PEX16, PF4V1, PFKFB2, PFKFB3, PGLYRP1, PGM5, PHLDA1, PIERCE2, PIR, PITPNM3, PITRM1, PKD2, PKP2, PLA2G4A, PLA2G5, PLAC8, PLAGL1, PLCXD2, PLCXD3, PLEK2, PLEKHF1, PLEKHH1, PLLP, PLOD2, PLPP2, PLPP3, PLSCR4, PLXNB2, PMAIP1, PNMA1, PNOC, PNP, PNPLA4, POFUT1, POGLUT1, POLE2, POLR1D, POLR2I, PPFIBP2, PPM1D, PPP1R14A, PPP1R17, PPP3R1, PRAG1, PRCD, PRELP, PRKAR2B, PROS1, PRPF40B, PRPH2, PRR18, PRR5L, PRRG1, PRRX1, PRSS33, PRSS35, PRTFDC1, PSIP1, PSME2, PTER, PTGR2, PTGS2, PTMA, PTPN13, PTPRN, PTPRZ1, PTTG1IP, PTX3, PYHIN1, R3HDM4, RABGAP1L, RASGRP3, RASL10A, RASL11B, RASSF1, RBM38, RBM43, RBMXL1, RBP7, RBPMS2, RCN2, RELN, RFESD, RFLNB, RFTN1, RFTN2, RGMA, RGMB, RGS10, RGS20, RGS4, RHBDL2, RHOBTB1, RIN1, RLBP1, RND3, RNF125, RPE65, RPH3A, RPL11, RPL17, RPL23, RPL3, RPL36, RPL41, RPL7, RPRD1B, RPS10, RPS17, RPS23, RSAD2, RTKN, RWDD2B, RYR2, S100A13, S100A8, S100B, S100P, S1PR1, S1PR5, SAG, SAMSN1, SCG3, SCML1, SCN11A, SCUBE1, SDC4, SEMA3C, SEMA3E, SEMA4D, SETD9, SETMAR, SFRP1, SFRP2, SFTPD, SGMS2, SH2D1B, SH3KBP1, SH3TC2, SH3YL1, SHROOM3, SHROOM4, SLC13A5, SLC16A1, SLC1A3, SLC1A4, SLC27A2, SLC2A12, SLC31A2, SLC32A1, SLC35B1, SLC35E1, SLC35F5, SLC36A1, SLC37A1, SLC45A3, SLC47A2, SLC4A3, SLC5A8, SLC6A17, SLC75A1, SLC7A11, SLCO1A2, SLN, SMAD3, SMIM7, SNRNP40, SNX7, SOHLH1, SOWAHC, SOX2, SOX4, SP4, SPAG11A, SPON1, SPRED2, SPRR2B, SPRY4, SQOR, SRGN, SSC5D, SST, SSTR2, ST18, ST8SIA1, STAU1, STK26, STOX1, STPG3, STX3, STX5, STXBP3, STXBP5, SULT1A3, SUMF2, SUPT20HL1, SV2C, SYDE2, SYN3, SYNGR1, SYNJ2, SYT1, SYTL2, SYTL3, TAB2, TACO1, TAF7L, TAOK2, TBC1D31, TBXAS1, TC2N, TCEAL6, TCEAL9, TCERG1L, TCF15, TCF3, TCIM, TCN1, TDO2, TDRD9, TEF, TF, TFAM, TFAP2C, TGIF1, TGM2, THAP2, TIMM23B, TIPARP, TKTL1, TLNRD1, TLR9, TM4SF1, TMCC3, TMEM123, TMEM125, TMEM129, TMEM132B, TMEM144, TMEM151A, TMEM163, TMEM165, TMEM235, TMEM47, TMEM63A, TMEM98, TMTC4, TNFAIP6, TNFRSF11A, TNFSF15, TNFSF4, TNIP3, TNNC1, TNNT1, TNS3, TOGARAM2, TPBG, TPD52L1, TPGS2, TPMT, TPST1, TRDMT1, TREM2, TRERF1, TRHDE, TRIB1, TRIB2, TRIB3, TRIM25, TRIM34, TRIM37, TRIM51, TRIM59, TRMT2B, TRMT5, TSC22D4, TSHZ2, TSKS, TSPAN4, TSPAN8, TST, TTC14, TTC32, TTR, TTYH2, TUBA3E, TUBB2B, TYMS, TYROBP, TYRP1, UBE2H, UBXN7, UCHL3, UCKL1, UGT8, UNC5D, UQCC2, UQCRQ, UROS, USF1, USP53, UTS2, VAMP8, VCAM1, VIP, VMO1, VRK3, VSIG10L, WWC3, XYLT1, YAF2, YRDC, ZCCHC12, ZDBF2, ZDHHC11, ZDHHC2, ZDHHC22, ZEB2, ZFAND4, ZFHX3, ZFP36, ZHX2, ZNF138, ZNF142, ZNF264, ZNF394, ZNF417, ZNF431, ZNF519, ZNF536, ZNF557, ZNF564, ZNF567, ZNF646, ZNF682, ZNF706, ZNF814, ZNF845, ZNF880, ZNHIT1, ZNRF3, ZP3, ZRANB3, ZSCAN31, ZWINT

Column: Table_6.XLSX-BP_RRA-Table_S6b_Robust_DEGs_obtained_using_RRA_in_BP_tissues
Caption: and the number of genes ranged from 148 to 469 in each tissue type (**Supplementary Table 6**)  Click here for additional data file
Genes (1215): ABCB10, ABHD3, ABHD5, ACAP1, ACAT2, ACOT11, ACSBG1, ACSL3, ACTA2, ACVR1C, ADAMTS1, ADAT1, ADD3, ADGRD2, ADGRG1, ADI1, ADIPOR1, ADIRF, ADM, ADO, ADORA3, AFAP1, AGPAT2, AGPAT3, AGTPBP1, AIF1, AIFM3, AIM2, AKR1C2, ALAS2, ALDH1A1, ALDH1L1, ALDH4A1, ALDH6A1, ALOX5, ALOX5AP, ALPL, ALYREF, AMACR, AMMECR1, AMPH, ANAPC16, ANG, ANGEL2, ANKRD12, ANKRD36B, ANKRD6, ANO3, ANOS1, ANPEP, ANXA3, ANXA4, APAF1, APBB1IP, APBB3, APOBEC3A, APOC1, APOE, AQP11, ARC, ARF3, ARHGAP26, ARHGAP42, ARHGAP6, ARHGEF1, ARHGEF18, ARID4B, ARMC3, ARMCX3, ARPC4, ARSA, ART3, ASAP2, ATAD2B, ATG3, ATG4B, ATM, ATP13A1, ATP1B2, ATP2B1, ATP5MK, ATP6V0D1, ATP6V1B2, AZIN1, B3GLCT, B3GNT8, B4GALT6, BAG3, BAIAP2, BANK1, BBC3, BCAT1, BCL11A, BCL2L1, BCL7C, BCR, BDH2, BDNF, BEND4, BLNK, BLOC1S1, BMP2, BMP2K, BMP8B, BMX, BPTF, BSG, BSPH1, BTC, BTG2, BTN3A1, C14orf132, C1D, C1QA, C1QB, C1QC, C1QTNF5, C3, C3AR1, C8orf34, C9orf40, CA11, CA12, CA4, CABLES1, CALD1, CAMKK2, CAPG, CAPS, CAPZA2, CATSPERG, CAV2, CBLN3, CBX3, CBX6, CCBE1, CCDC177, CCDC7, CCK, CCP110, CCR10, CCR3, CD160, CD163, CD164, CD177, CD274, CD46, CD47, CD53, CD68, CD69, CD7, CD74, CD9, CDA, CDC34, CDC42, CDC42EP4, CDCA7, CDH12, CDH18, CDH3, CDK5RAP2, CDKN1A, CEP126, CERT1, CETN2, CFAP126, CFAP276, CFAP43, CFAP45, CFAP46, CFAP52, CFAP53, CFD, CFH, CH25H, CHADL, CHAF1A, CHD1, CHD5, CHGB, CHI3L2, CHKA, CHKB, CHMP1B, CHPT1, CHST13, CHSY1, CIMAP3, CISD1, CITED2, CLDN5, CLDN6, CLEC12A, CLEC12B, CLEC7A, CLIC6, CLINT1, CLPTM1, CLTCL1, CLU, CMAS, CMKLR1, CNGB1, CNKSR2, CNOT6L, CNOT8, CNPY4, CNR1, COBLL1, COCH, COG3, COL21A1, COMMD6, COPS2, COPS4, CORO1B, COX16, COX6C, COX7B, CRABP1, CRACR2A, CREB1, CREB5, CRH, CRHBP, CRIP2, CRISPLD2, CRTC1, CRY1, CSF1R, CSNK1E, CST3, CTDSPL, CTR9, CTSH, CTTN, CTXN1, CX3CR1, CXCL14, CXCL5, CXCL8, CYBB, CYP11B2, CYP1B1, CYP26B1, CYP4F3, CYP4X1, DAAM2, DAB2, DAG1, DBI, DCAF12, DCAF6, DCK, DCLK1, DCLRE1C, DDAH2, DDX17, DDX27, DDX3Y, DDX46, DDX47, DELE1, DHRS4, DHX29, DICER1, DIS3, DIXDC1, DKKL1, DMTN, DNAAF11, DNAI3, DNM3, DNMT1, DOCK10, DOCK4, DOCK8, DOK5, DOP1B, DPM2, DR1, DRAM1, DRC9, DSEL, DUSP1, DUSP4, DUSP6, DYNC1LI1, DYNC2H1, DZIP1, ECHDC2, ECHDC3, ECSIT, EDN1, EEF1E1, EFCAB12, EFEMP2, EGF, EGR1, EGR3, EHMT1, EIF1, EIF1AY, EIF1B, EIF2AK4, EIF3A, EIF5A, ELAVL2, ELF1, ELK1, ELMO1, ELOVL7, ELP4, EMC3, EMP1, ENDOD1, ENPP2, ENPP4, ENPP5, ENY2, EOMES, EPAS1, EPB41L3, EPB42, EPHX1, ERAP2, ERF, ERICH3, ETNPPL, ETS1, ETS2, ETV1, ETV4, ETV5, EVI2A, EVI5, EYS, EZR, FABP3, FABP4, FAM107A, FAM110B, FAM169A, FAM170B, FAM186B, FAM199X, FAM24A, FAM25G, FAM3A, FAM3C, FANK1, FBLN1, FBLN7, FBXL13, FBXL20, FBXO9, FCER1G, FCGBP, FCGR3A, FCHO2, FGD2, FGF13, FGF14, FGFR3, FGL2, FH, FHL2, FIG4, FIS1, FKBP5, FKTN, FLI1, FN1, FNDC3A, FNDC9, FOLR2, FOS, FOSB, FOXJ3, FOXRED2, FRMPD2, FSTL1, FTL, FUT7, FXYD1, G3BP2, GABRA1, GABRA6, GABRB3, GABRG1, GABRG2, GABRG3, GAD1, GADD45B, GADD45G, GALNT5, GATA1, GBGT1, GBP5, GDNF, GFOD1, GFUS, GGTA1, GGTLC2, GJC1, GK, GLI3, GLIPR1, GLIS2, GLIS3, GLRB, GLUL, GMPPA, GMPR, GOLGA8A, GOLT1B, GP1BB, GPC5, GPN2, GPNMB, GPR15, GPR160, GPR22, GPR37, GPS2, GPX1, GPX4, GRIN1, GRK3, GRM1, GSTM1, GSTM2, GSTM3, GSTT1, GSTT2, GTF2H4, GTF3C5, GUCY1A1, GUCY1B1, GUK1, GXYLT2, GYG2, GYPC, H1-0, H1-2, H1-3, H1-4, H2AC20, H2AC21, H2AC6, H2BC11, H2BC5, H3C11, H3C4, H4C1, H4C11, H4C2, H4C3, H4C4, H4C8, HAGH, HAUS2, HBG1, HBQ1, HBZ, HCFC1, HCFC1R1, HDAC9, HDGF, HECTD4, HERC6, HFE, HK2, HKDC1, HLA-DMA, HLA-DMB, HLA-DPA1, HLA-DPB1, HLA-DQA2, HLA-DRA, HMGB2, HNRNPA2B1, HNRNPR, HPCAL1, HPRT1, HSCB, HSD17B14, HSDL2, HSFY2, HSPA1B, HSPA8, HSPB1, HSPE1, HSPE1-MOB4, HTT, IBTK, ICA1, ICAM2, ICE1, ID2, ID3, IER2, IER5, IER5L, IFI27, IFIT3, IFITM3, IFT57, IFT81, IGDCC4, IGF1, IGF2BP2, IGF2BP3, IGF2R, IGFBP5, IGFBP6, IGH, IGSF10, IKBIP, IL17RA, IL17RB, IL18RAP, IL2RB, IL7, IRAG2, ITGA2B, ITGB2, ITGB3, ITGB5, ITIH4, ITM2B, ITM2C, JAM3, JMJD1C, JUNB, KAZN, KBTBD7, KCNJ1, KCNJ13, KCNJ15, KCNJ4, KCNJ8, KCNK1, KCNV1, KCTD4, KDM5D, KIF19, KIF1A, KIF20B, KIF3A, KIFAP3, KL, KLF10, KLF13, KLHL1, KLHL2, KLHL5, KLKB1, KREMEN1, KRT1, KRT31, KRTAP4-5, KRTAP5-1, KSR2, KYAT3, LAMB1, LAMTOR1, LAP3, LAPTM5, LARGE1, LCN2, LDB1, LDLR, LEMD3, LFNG, LGALS3, LIF, LIG3, LIPG, LIX1, LMBR1, LOXL1, LPAR6, LRP1B, LRP3, LRPPRC, LRRC2, LRRC34, LRRC37A, LRRC4, LRRTM2, LRRTM3, LSM3, LTB4R, LTB4R2, LTBP1, LTK, LUC7L3, LY86, LYSMD3, LYVE1, MAF, MAGOH, MAOA, MAP2K2, MAP2K3, MAP3K8, MAPK11, MAPK9, MAT2B, MATN4, MCOLN1, MCOLN3, MED23, MET, METRN, MEX3C, MFSD6, MGLL, MINDY2, MLC1, MLXIPL, MMRN1, MNS1, MPC1, MPL, MPP1, MPP3, MRAP2, MRPL36, MRPL40, MRPS22, MRPS23, MRPS33, MS4A7, MSRB2, MSTN, MT1E, MT1F, MT1G, MT1H, MT1HL1, MT1M, MT1X, MT2A, MTARC1, MTDH, MTMR6, MTMR7, MTR, MTURN, MUC6, MXD4, MYC, MYL10, MYL4, MYL9, MYRFL, NBEA, NBPF10, NBPF20, NBPF8, NCAN, NDUFA5, NDUFA6, NDUFB3, NDUFS4, NDUFS5, NEFH, NEFL, NEFM, NEK11, NEK2, NELL1, NFKBIA, NFKBIZ, NKAIN1, NKAPL, NLGN4Y, NME4, NME6, NMT2, NOD2, NPRL3, NPTN, NPTX2, NPTXR, NPY, NR4A1, NR4A2, NR4A3, NRG4, NRN1, NSF, NT5C2, NTF3, NTRK2, NTS, NTSR2, NUBP1, NUBPL, NUCKS1, NUP85, OCM2, OGT, OLFML1, OR13C3, OR1A1, OR1B1, OR2T6, OR3A2, ORM1, OSBP2, OSBPL10, OSBPL8, OTOP2, OXR1, P2RY12, PAIP2B, PAK1, PAMR1, PAPLN, PARP1, PAWR, PBX1, PBXIP1, PCDH11Y, PCDHB10, PCMTD2, PCP4, PCSK1, PCSK1N, PDE10A, PDE5A, PDGFA, PDGFRA, PDK4, PDLIM5, PDS5B, PDZK1IP1, PELI1, PENK, PER3, PF4, PF4V1, PFKFB2, PGK1, PGLYRP1, PGM5, PHOSPHO1, PHTF2, PIK3CB, PIK3R1, PIP4K2B, PIP4P2, PKIB, PLA2G4A, PLA2G5, PLCD4, PLCXD2, PLEK2, PLEKHF1, PLEKHF2, PNKD, PNOC, PNPLA7, POLE4, POLR2J, POLR2J2, PON2, POP7, POSTN, PPID, PPL, PPM1B, PPP1CB, PPP1R12A, PPP1R1B, PPP1R3C, PPP3R1, PPP4R3B, PRAM1, PRKAA1, PRKAR1A, PRKAR2B, PRNP, PROS1, PRR14L, PRSS35, PRUNE2, PSMA3, PSMA4, PSMB9, PSMC6, PTGER4, PTGS1, PTK2B, PTMA, PTMS, PTP4A2, PTP4A3, PTPN11, PTPN22, PTPRN2, PUS7L, PVALB, PXN, PYGM, R3HDM4, RAB11FIP1, RAB11FIP3, RAB1A, RAB27B, RAB31, RAB33A, RAB3IP, RAD51, RAI2, RAMP1, RANGRF, RARRES2, RASA1, RASD1, RASGRP1, RASL11B, RAX, RBL2, RBM12B, RBM3, RBM39, RBM7, RBP1, RCAN2, RCHY1, REEP1, REM2, RETN, REV1, RFC5, RFLNB, RFX4, RGS1, RGS10, RGS22, RGS8, RGS9, RHOBTB1, RHOBTB3, RHOG, RHPN2, RICTOR, RIMBP3, RIN1, RIOK3, RIT2, RLBP1, RND3, RNF10, RNF14, RNF150, RNF167, RNF19B, ROBO3, ROR1, ROR2, RPH3A, RPL13, RPL26, RPL26L1, RPL4, RPL7, RPRD1A, RPS19, RPS23, RPS24, RPS27L, RPS4Y1, RPS6KA3, RPS6KA5, RPUSD3, RRN3, RSAD2, RSBN1L, RSF1, RSL24D1, RSRP1, RTCA, RTEL1, RUFY1, RUNDC3A, RUNX2, RUSC2, S100A4, S100A8, S100A9, S100P, S1PR2, S1PR3, SACM1L, SAMSN1, SARNP, SASH3, SBK1, SCG2, SCMH1, SCN1A, SDC4, SDE2, SDHAF3, SDHB, SDHD, SDR16C5, SDS, SEC14L4, SEC23A, SEH1L, SELE, SELENOM, SELENOT, SELENOW, SELP, SEMA3E, SERF2, SERPINE2, SERPINF1, SERTAD1, SESN1, SFMBT1, SFRP1, SFRP2, SGK1, SGMS2, SGO2, SGPP1, SGPP2, SH2D1B, SH3BGRL2, SH3BGRL3, SH3YL1, SIAH2, SIGLEC5, SIPA1L2, SIRPB1, SIX4, SKAP2, SLAMF6, SLBP, SLC16A10, SLC16A6, SLC1A3, SLC1A5, SLC22A4, SLC22A8, SLC24A3, SLC25A32, SLC25A48, SLC26A8, SLC2A10, SLC2A12, SLC2A5, SLC31A2, SLC32A1, SLC35F5, SLC38A2, SLC38A5, SLC47A2, SLC4A5, SLC67A1, SLC6A5, SLC6A8, SLC7A10, SLC9A7, SLCO1C1, SLIRP, SLN, SLTM, SLU7, SMAD5, SMAD9, SMARCA1, SMARCA2, SMARCD3, SMIM14, SMNDC1, SMOX, SMPDL3A, SNCA, SNPH, SNRK, SNTA1, SNTG1, SNX10, SNX16, SNX33, SOCS1, SOCS5, SOD2, SOX2, SOX5, SOX6, SOX9, SP4, SPAG6, SPARC, SPATA20, SPG7, SPHKAP, SPI1, SPIN1, SPP1, SPRY4, SPTBN4, SPTSSB, SPX, SRP14, SRP19, SRRM1, SRXN1, SSBP2, SSBP3, SSPN, SST, STAB1, STAM, STARD10, STARD3, STOM, STON1, STRIP2, STX10, SUCLA2, SUPT3H, SURF1, SUSD2, SUSD4, SV2C, SVOP, SYNJ1, SYTL2, TAC1, TAF4, TAF4B, TAF7, TAL1, TANGO2, TAS2R14, TBC1D30, TBC1D31, TBC1D9, TCEAL2, TCIM, TCTA, TF, TGFB1I1, TGFBI, TGIF1, TH, THBS1, THBS4, THEMIS, THOC2, TIMP3, TIPE2, TLE1, TM6SF1, TM7SF2, TMA7, TMCC2, TMED7, TMEM107, TMEM156, TMEM176B, TMEM31, TMEM41B, TMEM43, TMEM59L, TMEM70, TMEM86B, TMEM94, TMPRSS9, TMSB4Y, TMX4, TNF, TNFSF10, TNFSF12-TNFSF13, TNFSF13, TNFSF14, TNFSF4, TNIP1, TNNT1, TNS1, TOP6BL, TOPBP1, TP53BP2, TP53TG5, TPM1, TPP1, TPP2, TPRA1, TPST1, TRAPPC8, TREM2, TRIM22, TRIM23, TRIM51, TSPAN13, TSPAN5, TSPOAP1, TTC7B, TUBB1, TUBB4B, TUBB6, TXN, TXNDC15, TYROBP, U2AF2, UBA6, UBALD2, UBC, UBE2Q2, UBE2V2, UBN1, UBXN6, UNC119, UNC50, UQCRB, UQCRFS1, URM1, USF1, USP1, USP10, USP15, USP9Y, UTP18, UTRN, UTY, VAMP5, VAV3, VCPKMT, VEPH1, VILL, VMP1, VNN1, VPS13A, VPS53, VWC2L, WARS1, WASF3, WDR13, WDSUB1, WIPF1, WLS, WNT11, WNT5A, WRNIP1, WSB1, XK, XKR4, YBX3, YIPF5, YOD1, ZBTB16, ZBTB44, ZBTB49, ZBTB8A, ZC3H12A, ZC3H13, ZC3HAV1, ZCCHC14, ZCCHC2, ZDHHC11, ZFAND1, ZFAND3, ZFAND4, ZFP36, ZFPM2, ZFY, ZMAT2, ZMYM1, ZMYND11, ZNF160, ZNF223, ZNF281, ZNF320, ZNF385D, ZNF430, ZNF451, ZNF467, ZNF493, ZNF529, ZNF563, ZNF641, ZNF682, ZNF683, ZNF718, ZNF721, ZNF724, ZNF773, ZNF786, ZNF799, ZNF83, ZNF830, ZNF836, ZNF883, ZNF90, ZNF91, ZNF93, ZNG1B, ZP2, ZRANB2, ZSWIM7, ZZZ3
